Source: Rummagene, which extracts columns of genes from supplementary tables. Genes are given as human symbols even where the study used another organism, and not in the table's order.

Genes (9): EXOC3L4, MED15, SYNJ2, AHNAK, CYP4A22, ZNF644, NOL8, SPIRE2, PYGM
Column: etm-22-03-10461.nxml--Gene
Caption: a result, mutations in two genes, PYGM and MED15, were associated with the patient (**Table II**)  List of nine compound heterozygous recessive genes of the patientCYP4A22ZNF644SYNJ2NOL8AHNAKPYGMEXOC3L4SPIRE2MED15

Paper: PMC8343624
